Source: Rummagene, which extracts columns of genes from supplementary tables. Genes are given as human symbols even where the study used another organism, and not in the table's order.

Genes (1548): ABAT ABCA2 ABCC3 ABCC6 ABCC9 ABHD10 ABHD11 ABHD17C ACAD10 ACADS ACADSB ACAT2 ACBD4 ACE ACKR2 ACOT2 ACOX3 ACSF3 ACSM3 ACSS3 ACTA1 ACTMAP ACTR1B ADA ADAM19 ADAM22 ADAMTS20 ADAMTS3 ADAMTSL3 ADAMTSL4 ADCK1 ADCK2 ADCY6 ADCY9 ADGRG1 ADIRF ADPRHL1 ADRA2C AGL AGMAT AGPAT1 AGPAT4 AHNAK2 AHRR AK1 AK7 AK8 AKAP1 AKAP12 AKAP5 AKIP1 AKR7A2 AKR7A3 AKT1 ALAD ALDH16A1 ALDH7A1 ALG10B AMDHD2 AMIGO1 ANAPC11 ANGEL1 ANGPT1 ANGPTL4 ANK3 ANKFN1 ANKRD26 ANKRD34B ANKRD36 ANKS1B ANP32A ANPEP ANTKMT ANTXR1 ANXA4 ANXA6 AOPEP AP1S1 APEH APLP1 APOD AQP11 AR ARHGAP11A ARHGAP11B ARHGAP35 ARHGEF10 ARHGEF17 ARHGEF25 ARHGEF26 ARHGEF37 ARHGEF4 ARHGEF9 ARL11 ARL2 ARL3 ARL6IP1 ARL6IP6 ARLN ARMC2 ARMCX2 ARRDC1 ARSD ARV1 ATF7IP ATG10 ATIC ATM ATP10A ATP1A3 ATP23 ATP2A3 ATP5IF1 ATP5MC1 ATP8A1 ATRAID ATRIP ATRNL1 AXL AZGP1 B3GAT3 B3GLCT B3GNT9 B4GALNT3 B4GALNT4 B4GALT2 B9D2 BACE1 BAD BANK1 BARD1 BBS10 BBS2 BCAT2 BCDIN3D BCKDHB BCL2L1 BCL2L12 BDH1 BEND3 BEX3 BFSP1 BHLHA15 BIVM BLOC1S4 BMP1 BMP4 BMP8B BMPR1B BMPR2 BRCA1 BRCA2 BRCC3 BRI3BP BRICD5 BRME1 BTBD8 BTD BTN3A3 BTNL9 C11orf65 C11orf71 C14orf93 C1GALT1C1 C1QL1 C1QTNF2 C1QTNF3 C1RL C1orf21 C1orf226 C1orf35 C20orf96 C22orf39 C2CD2 C2orf68 C4orf46 CAB39L CABLES1 CACNA1D CACNA1H CAD CADM1 CALM3 CAMK1D CAMK2B CAMKK1 CAMKMT CAMSAP3 CAND2 CARD10 CARD14 CARMIL1 CASKIN1 CBR4 CBX2 CBX5 CBX7 CCDC125 CCDC136 CCDC138 CCDC160 CCDC171 CCDC180 CCDC191 CCDC24 CCDC30 CCDC51 CCDC74A CCDC88B CCDC89 CCL22 CCNB1 CCNB2 CD19 CD207 CD302 CD74 CD9 CDC25C CDC42BPG CDCA2 CDCA4 CDCA8 CDH24 CDH3 CDHR3 CDK14 CDK5 CDK5R1 CDKN2D CEACAM6 CENPB CENPE CENPK CENPP CEP19 CEP78 CERCAM CERK CERS1 CERS4 CES3 CETN3 CFAP144 CFAP157 CFAP206 CFAP20DC CFAP221 CFAP410 CFAP418 CFAP44 CFAP45 CFAP90 CHEK2 CHKA CHLSN CHRM3 CHRNB1 CHST11 CHST12 CHST3 CHST7 CHTF18 CIMAP3 CKMT2 CLCN2 CLEC7A CLIC6 CLMN CLMP CLN5 CLSTN2 CMBL CMYA5 CNDP2 CNIH3 CNN1 CNNM3 CNP CNPY4 CNTLN CNTN1 CNTNAP1 COA5 COG4 COG8 COL15A1 COL18A1 COL21A1 COL4A6 COL9A3 COMT COMTD1 COQ2 COQ3 COQ9 CORO1B CORO2A COX14 COX7B2 CPAMD8 CPLX1 CPNE7 CPT1A CPT1C CRADD CRIM1 CRLF1 CRPPA CRTAP CRYL1 CSKMT CTBP1 CTDSP1 CTF1 CTPS2 CTSF CTSH CTSO CUEDC1 CYB561A3 CYB5D2 CYB5R5 CYP26B1 CYP27B1 CYP2S1 CYP4B1 CYP4V2 D2HGDH DACH1 DAGLA DARS2 DBI DCAF16 DCAKD DCBLD1 DCBLD2 DCLK2 DCP1B DCPH1 DCXR DDAH1 DDAH2 DDR1 DDT DDTL DENND2B DENND2D DERA DGAT2 DGCR6 DGLUCY DHFR DHFR2 DHRS11 DHRS12 DHRS4 DHRS4L2 DIPK1B DIRAS1 DIS3L DKK1 DLG3 DLG4 DLL1 DLX4 DMTN DNAAF10 DNAAF8 DNAH2 DNAI1 DNAI7 DNAJB5 DNAJC4 DNALI1 DNM1 DNMT3B DOC2A DOCK1 DOCK11 DOP1B DPH6 DPY19L1 DPYSL2 DRC10 DRC8 DSN1 DTYMK DUSP23 DUSP26 DUSP4 DVL2 DZIP1L E2F1 E2F2 E2F8 EBP ECE1 ECH1 ECI1 ECT2 EEF2K EEFSEC EEIG2 EEPD1 EFCAB11 EFCAB12 EFHC2 EFR3B EFS EGLN2 EHBP1L1 EHD1 EHD3 EHF EHHADH EHMT2 EID1 EID2 EIF4EBP2 ELAPOR1 ELMOD2 ELOVL1 ELP6 EMB EMC9 EMILIN1 EML1 ENG ENKD1 EPB41L4A EPB41L4B EPHA1 EPHA6 EPM2A EPOP EPPK1 EPS8L2 ERBB2 ERBB3 ERBB4 ERCC6L ERF ERGIC1 ETFBKMT ETHE1 EVA1C EVC EVL EXOSC6 EXTL2 EYA2 F2R F8 FAAP24 FADS2 FAM111A FAM120C FAM124A FAM168A FAM174B FAM227B FAM234A FAM50B FAM53B FAM89B FANCC FANCF FARP1 FBLN1 FBLN5 FBXL14 FBXL15 FBXL16 FBXL17 FBXO27 FBXO4 FBXO41 FBXO5 FCGRT FCHSD2 FDXACB1 FDXR FEN1 FGD1 FGFBP3 FGGY FIRRM FITM2 FJX1 FKBP10 FLOT1 FLYWCH2 FMNL3 FOXD2 FOXJ1 FOXM1 FOXN3 FOXN4 FOXRED1 FRAT2 FSCN1 FSTL1 FTO FUT4 FUZ G2E3 GABRA3 GALM GALNT10 GALNT11 GALNT18 GALNT6 GALT GAS7 GASK1B GATA2 GATD3 GBP1 GCOM1 GEMIN8 GINS2 GJB3 GJB5 GJD3 GLB1L GLCE GLDC GLI3 GLI4 GLIS2 GLRA3 GLRB GLT8D1 GLT8D2 GLUL GNB4 GOLIM4 GPC1 GPC6 GPD1L GPER1 GPR137 GPR143 GPR157 GPR158 GPR161 GPR37 GPR39 GPRC5C GPRIN2 GPX4 GRAMD2B GRB14 GRHL3 GRIK4 GRIP1 GSN GSTCD GSTK1 GSTM2 GSTM4 GSTT2 GSTZ1 GTF2H5 GTF2IRD2 GTF2IRD2B GTPBP3 GXYLT2 H1-0 H1-2 H2AX H3C10 H6PD HACL2 HADH HAS3 HAUS1 HCN2 HCN3 HDAC11 HDAC4 HDAC6 HDDC3 HEMK1 HERC6 HES6 HEXIM2 HFE HHAT HID1 HIP1 HIRIP3 HJURP HLA-DMA HLA-DRB1 HLTF HMBS HMG20B HMGCLL1 HMGN3 HMX1 HNMT HOXA3 HOXA6 HOXB2 HOXC6 HOXC9 HPF1 HRAS HSD17B8 HSF2BP HTR1D HUNK HYAL1 HYAL2 HYLS1 IARS2 ICAM5 ICMT ICOSLG ID2 ID4 IDNK IDUA IFIT1 IFITM3 IFT140 IFT172 IFT70A IGF1R IGF2 IGFBP2 IGFBP7 IGFBPL1 IGFL1 IGIP IGSF11 IKBKE IL17RD IL20RA ILDR1 IMP3 IMPA2 INCENP INSIG1 INSYN1 INTS5 IQSEC1 IQUB IRAK1BP1 IRF2 IRF2BP1 IRF2BPL IRS1 ISCA2 ISG15 ISM1 ITGB5 ITPK1 ITPKA ITPR1 ITPRID1 JADE1 JCAD JDP2 JMJD8 JPH1 KATNAL2 KAZN KCNC4 KCNJ11 KCNK15 KCNK6 KCNQ4 KCNQ5 KCTD1 KCTD11 KCTD3 KCTD6 KDM4B KDM4D KIAA0930 KIAA1328 KIF11 KIF12 KIF15 KIF18A KIF18B KIF6 KIFC2 KITLG KLF12 KLF15 KLF16 KLHDC8B KLHDC9 KLHL13 KLHL22 KLHL23 KLHL31 KMT5C KNSTRN KREMEN1 KRT15 KRT23 LAMA5 LAMB1 LAMTOR4 LASP1 LCK LCP1 LDAH LDHA LDHD LDLRAP1 LDOC1 LEF1 LEKR1 LEPR LGALS1 LGALS3BP LIAT1 LIG1 LIN7B LLGL1 LMF1 LMTK1 LMTK3 LMX1B LNP1 LNPEP LONP2 LOXL2 LPCAT4 LPL LRFN3 LRRC14 LRRC20 LRRC27 LRRC46 LRRC75B LRRCC1 LRRK1 LRRK2 LRRN1 LRRN2 LRTOMT LSM2 LSM4 LSS LY75 LYSET LZTS2 MACF1 MACROD1 MACROD2 MACROH2A2 MAFB MAGED2 MAGEF1 MAGI2 MAGIX MAML3 MANEAL MAP3K1 MAP3K6 MAP4K1 MAP4K2 MAPK10 MAPK13 MAPK8IP2 MAST3 MAZ MBD3 MBLAC2 MBNL3 MCF2L MCIDAS MCM3 MCM5 MCM6 MDC1 MDFIC MDK MEIS1 MELK MELTF METTL23 METTL25 METTL25B METTL27 MFAP2 MGME1 MGMT MIB2 MIMS2 MINDY1 MIPEP MIS18BP1 MKI67 MKRN2OS MKX MLPH MMAB MMACHC MMP9 MND1 MORN1 MOSPD3 MPG MPLKIP MPP7 MPPE1 MRNIP MRPL23 MRPL34 MRPL41 MRPS18B MRPS34 MSH6 MSRB2 MSX2 MTERF2 MTRES1 MTUS1 MUC15 MVB12B MVK MVP MXRA7 MYADM MYBL1 MYEOV MYL9 MYO16 MYO18A MYO1C MYPOP MYRF N4BP3 NABP2 NACC2 NAGA NAGS NALF2 NANOS1 NAPEPLD NAV1 NBN NCAM2 NCAPG NCKAP5 NDC1 NDST1 NDUFA2 NDUFB10 NEDD9 NEIL3 NEK11 NEK6 NELL2 NEMP2 NEO1 NETO2 NFATC4 NFIA NFS1 NGEF NHLRC3 NHSL3 NICN1 NIPAL2 NIPSNAP1 NIPSNAP2 NIPSNAP3A NIPSNAP3B NKPD1 NLGN4X NLRX1 NME3 NNT NOL3 NOL4 NOTCH3 NPNT NPRL2 NPY5R NR1H3 NR2F1 NR3C2 NR5A2 NRBP2 NRGN NRP1 NRSN2 NSL1 NSUN7 NT5DC2 NTN1 NUAK2 NUBPL NUDCD2 NUDT1 NUDT14 NUDT16L1 NUDT18 NUDT22 NUF2 NUSAP1 NXN OBSCN OCEL1 OGDHL OGG1 OMA1 OPA3 OPHN1 OXCT1 OXLD1 P2RY11 PACS2 PAG1 PAH PAIP2B PAK4 PALM3 PALMD PAN2 PAPSS2 PAQR5 PAQR7 PARD3B PARP9 PASK PAX6 PAXX PCBP4 PCDH1 PCDHA1 PCDHA2 PCDHA4 PCDHB13 PCDHB14 PCDHB16 PCDHB8 PCDHGA1 PCDHGA4 PCDHGA5 PCDHGB2 PCDHGB7 PCGF2 PCLAF PCLO PCNA PCP4L1 PCSK4 PCYOX1 PDCD4 PDF PDGFA PDHB PDK2 PDLIM2 PDXP PDZD4 PDZRN3 PEBP1 PEG10 PER3 PET117 PEX10 PEX11B PEX11G PEX39 PFKFB3 PGAP2 PGAP3 PGCKA1 PGM1 PHETA2 PHF21A PHLDB1 PHOSPHO2 PHPT1 PIAS3 PIERCE1 PIERCE2 PIGM PIGV PIGX PIK3C2G PIP4K2B PIP5KL1 PITPNC1 PITPNM1 PKHD1 PKIB PKP2 PLCB3 PLCH1 PLCL1 PLD1 PLEC PLEKHA7 PLEKHB1 PLEKHG4B PLEKHG6 PLEKHH3 PLGRKT PLPP6 PLXNB1 PLXNB2 PMEL PMEPA1 PMVK PNPLA3 PNPLA4 PNPLA7 PODXL POLA2 POLE2 POLM POLR1G POLR2L POLR3GL POLR3H POT1 POU6F2 PPARA PPARGC1A PPARGC1B PPCS PPFIA3 PPIH PPL PPM1F PPM1J PPM1L PPM1M PPM1N PPOX PPP1R35 PPP1R3F PPP1R9B PPP3CA PPT2 PRADC1 PRAF2 PRC1 PRDM11 PRDM5 PRICKLE2 PRIM1 PRIMPOL PRKAR1B PRKAR2B PRMT7 PRPH PRPS2 PRR12 PRR15 PRRT1 PRRT3 PRRX2 PRSS22 PRSS53 PRTFDC1 PRXL2A PSG9 PSKH1 PSMB10 PSMB8 PTBP1 PTCH1 PTGR2 PTGR3 PTMA PTMS PTPN18 PTPRCAP PTTG1 PUDP PUSL1 PXDN PXK PXMP2 PYCR3 PYM1 RAB11FIP4 RAB15 RAB27B RAB34 RAB6B RAC2 RACGAP1 RAD51 RAD51B RAG1 RAI1 RANGRF RAPGEF3 RARA RASA3 RASL11B RASSF5 RBFA RBL2 RBPMS RBPMS2 RCAN3 RCCD1 RDH16 RECQL4 REEP2 REPIN1 RFC4 RFLNB RFXAP RGL2 RGS19 RGS9BP RHBDL1 RHBDL2 RHOBTB3 RHOD RHOH RHOV RHPN1 RIBC2 RIN1 RNASEH2A RNASET2 RNF128 RNF144A RNF145 RNF157 RNF170 RNF187 RNF207 RNF213 RNF222 RNF223 RNF26 RNFT2 RNPEPL1 ROBO1 RPL39L RPP25 RPP25L RSPH3 RTL10 RTL8B RTL8C RUMY1 RUMY2 RUMY4 S100A13 S100A16 S100A9 S100PBP SAMD12 SAMHD1 SAP30 SARM1 SASH1 SCAMP5 SCAND1 SCIN SCLT1 SCN1B SCN9A SCNN1B SCO2 SCRN2 SDC1 SDC2 SEC31B SECTM1 SELENON SELENOP SEMA3D SEMA4A SEMA4G SEMA6C SERGEF SERPINA1 SERPINI1 SERTAD3 SETBP1 SFI1 SFMBT2 SFT2D3 SH2D4A SH3BGRL SH3PXD2A SH3PXD2B SHC3 SHD SHFL SHMT1 SIDT1 SIDT2 SIGMAR1 SIPA1L3 SIRPA SIRT3 SIRT5 SIX1 SKA2 SKAP2 SKP2 SLC10A3 SLC11A2 SLC15A3 SLC16A10 SLC16A5 SLC19A3 SLC22A17 SLC25A1 SLC25A11 SLC25A12 SLC25A21 SLC25A22 SLC25A23 SLC25A29 SLC25A40 SLC25A42 SLC26A2 SLC27A1 SLC29A1 SLC2A11 SLC2A13 SLC2A4 SLC2A6 SLC35A1 SLC35E2B SLC35G1 SLC38A12 SLC39A10 SLC39A11 SLC44A1 SLC44A2 SLC45A3 SLC46A3 SLC4A2 SLC50A1 SLC52A3 SLC66A3 SLC75A1 SLC7A2 SLC7A8 SLCO2A1 SLFN13 SLITRK6 SMAD9 SMC2 SMIM11 SMIM14 SMKR1 SMYD2 SNCB SNCG SNN SNPH SOX13 SPA17 SPACA9 SPAG16 SPAG5 SPARCL1 SPATA2L SPATA33 SPC24 SPC25 SPEF2 SPG11 SPIN3 SPINK5 SPRY1 SPSB2 SPTBN2 SPTBN4 SPTLC3 SQLE SREBF1 SRGAP2 SRR SRRM3 SSBP2 SSBP4 SSU72 ST3GAL2 ST3GAL3 ST3GAL5 ST6GAL1 STAB1 STARD13 STARD5 STAT5A STAU2 STEAP2 STIM2 STMN1 STMND1 STOML1 STRADA STUB1 STX10 STX2 SUFU SUGCT SUN2 SUOX SUV39H1 SVIP SWSAP1 SYCP2 SYDE1 SYNC SYNGAP1 SYNJ2 SYP SYPL2 SYTL3 TAB1 TACC3 TADA3 TAF1B TAGLN TBC1D16 TBC1D2B TBC1D4 TBC1D5 TBL1XR1 TBX6 TCAF1 TCEAL3 TCEAL4 TCEAL8 TCFL5 TECR TEDC1 TEF TENT5B TENT5C TESK2 TESMIN TEX264 TFAP2A TFEB TGFB2 TGFBR1 TGIF2 TGM1 TGM2 THAP11 THAP8 THNSL1 THNSL2 THSD1 THSD4 THYN1 TIGD4 TIMELESS TIMP2 TK1 TK2 TKFC TLCD2 TLE5 TLN2 TMBIM4 TMC4 TMC6 TMC8 TMCC3 TMCO4 TMEM109 TMEM125 TMEM134 TMEM141 TMEM14A TMEM150A TMEM184A TMEM186 TMEM203 TMEM218 TMEM219 TMEM230 TMEM231 TMEM238 TMEM254 TMEM270 TMEM38A TMEM44 TMEM45B TMEM53 TMEM54 TMEM60 TMEM63C TMEM79 TMEM80 TMEM8B TMEM98 TMPO TMPRSS2 TMSB4X TMT1B TMTC1 TMTC2 TMUB1 TNFRSF18 TNFSF13 TNFSF15 TNK2 TNNI3 TNS4 TOB1 TOR2A TOR4A TPBG TPK1 TPM1 TRAF1 TRAPPC9 TREX1 TRIM3 TRIM45 TRIM66 TRIM7 TRIM8 TRIOBP TRIQK TRMT1L TRNP1 TROAP TRPM4 TRPT1 TSEN54 TSKU TSNARE1 TSPAN15 TSPO TSTD1 TTC23L TTC3 TTK TTLL12 TTLL3 TTPA TTYH3 TUBG1 TXNDC17 TXNRD2 TXNRD3 TYRP1 UACA UAP1L1 UBE2L6 UBL4A UNC13D UNC79 UQCC2 UQCC3 UQCR10 UROS USF2 USP13 USP18 UTRN VAMP1 VAMP5 VANGL1 VASH2 VAV3 VKORC1 VMAC VPS9D1 VRK1 VSIG10 VSIG10L VXN WBP2NL WDR31 WDR54 WDR72 WNK2 WNK3 WNT2B WRAP53 WT1 WWC3 WWOX XG XRCC1 XRCC3 XTBD1 XXYLT1 XYLT2 YIF1B ZBTB14 ZBTB25 ZBTB37 ZBTB4 ZBTB7A ZC3H10 ZC3H6 ZC4H2 ZCWPW1 ZDHHC12 ZDHHC2 ZFHX2 ZFYVE19 ZFYVE28 ZG16B ZIC2 ZNF185 ZNF214 ZNF219 ZNF248 ZNF296 ZNF341 ZNF358 ZNF385A ZNF395 ZNF396 ZNF425 ZNF497 ZNF511 ZNF512B ZNF514 ZNF524 ZNF66 ZNF681 ZNF688 ZNF69 ZNF729 ZNF747 ZNF750 ZNF76 ZNF792 ZNF827 ZNF862 ZNRF3 ZRANB3 ZSCAN5A ZWINT
Column: NIHMS1527246-supplement-1527246_SD_2.xlsx-cluster_4-Cluster_4-Genes
Caption: strong signature of mitochondria-related gene expression specific to the Lo19S state (Supplementary Fig.1c,d and **Supplementary Dataset 2**)

Genes (316): ACER1 ACOT6 ACTA2 ACTL10 ADAMTS7 ADGRB2 ADIPOQ ADORA1 ADRA2A AGR3 AGXT2 ALDH3B2 ANKRD34A ANXA9 ARHGAP15 ARHGEF19 ARHGEF39 ARHGEF6 ARID3C ASCL2 ATP10B B3GALT4 BCAS1 BCL2 BCL6 BFSP2 BMF C21orf58 C2orf72 C3orf18 C5 C8orf34 C9orf152 CAMK2N1 CAMK2N2 CAPN5 CAPN9 CBFA2T3 CBLN2 CCDC170 CCDC85A CCDC9B CCL28 CCM2L CCN2 CDH10 CELSR2 CFD CFHR3 CGN CITED4 CLDN8 CLEC2B CLIC3 CLMB CLPSL1 CNIH2 CRACR2B CRIP1 CRIP2 CSPG4 CSPG5 CTXN1 CXCL12 CXCL14 CYS1 DBP DEGS2 DIO1 DLG2 DLK2 DOK7 DSCAML1 EBF4 EFNB3 EGR3 EIF4E1B ELF5 ELOVL3 ENHO EPHA8 ESR1 F12 FAM184B FAM78A FGFR3 FOXN1 FOXRED2 FREM2 FYB2 FZD2 FZD4 GALNT12 GAS2L1 GASK1A GATA4 GCHFR GFRA1 GGT6 GNAZ GNG11 GNMT GPR37L1 GPR68 GREB1 GRIK3 GRPR GYG2 HAGHL HCAR1 HMGCS2 HOXC12 HOXC4 HOXC8 HR HS6ST3 HSH2D IFITM1 IFITM10 IGDCC3 IGFBP4 IGSF3 IL22RA1 INPP5J IRX3 ITGA2B KAZALD1 KCNB1 KCNK2 KCNMB4 KHK KIF20A KLHDC7A KREMEN2 KSR2 LDLRAD4 LFNG LHX1 LHX4 LIMS2 LMOD1 LRRC26 LRRC45 LRRN3 MAGEB17 MAML2 MAN1C1 MAP2K6 MAP6D1 MMP11 MMRN2 MOB3B MPP2 MYB MYORG MYRFL NCALD NEURL1B NHERF2 NOXO1 NREP NTF4 NUDT8 NXPH3 NYNRIN OLFM1 OLFML3 ORAI3 OTOR OVOL2 P2RY2 PACSIN1 PADI2 PADI3 PAQR4 PARD6A PBX1 PCDH7 PCED1B PCP4 PDE4A PDE8B PDGFB PDZK1 PGLYRP2 PI15 PIGZ PKD1L1 PKP1 PLAAT2 PLCD4 PLEKHG2 PLIN4 PLK1 PLLP POU2F3 PREX1 PRIMA1 PROCA1 PRODH PRR15L PRRT2 PRXL2B PSMB9 PSRC1 PTCHD1 PXMP4 PYCARD PYROXD2 RAB26 RAB37 RANBP3L RAPGEFL1 RASL10B RBBP8NL RCOR2 RDM1 REEP6 RGMA RIMS1 RIPOR3 RNF208 RORC RTN4RL1 RUNX1T1 S100A1 S1PR5 SAMD1 SAMD11 SAPCD2 SARDH SCARA3 SCGB3A1 SEC14L5 SEMA3F SEMA6B SERPINA10 SHISA9 SIPA1 SLC1A1 SLC23A1 SLC24A3 SLC25A18 SLC25A48 SLC2A10 SLC2A4RG SLC35B2 SLC40A1 SLC4A8 SLC5A12 SLC6A17 SLC6A4 SLFN11 SLITRK5 SMAD6 SMARCD3 SMIM1 SMIM5 SNCAIP SORBS2 SOSTDC1 SOWAHA SOWAHD SPDEF SPINK4 SPOCD1 SRARP SRGAP3 SSTR2 ST6GALNAC2 ST8SIA1 ST8SIA6 STEAP4 STKLD1 STON1 SUSD3 SYT12 SYT13 SYT8 TCF4 TCF7L1 TERT TGFB3 THEM6 THRA TIPE1 TLE6 TLR5 TM7SF2 TMEM121 TMEM139 TMEM187 TMEM229B TMEM52B TMT1A TNNC1 TNNI2 TNS2 TNS3 TPM4 TSPAN4 UNC5C UPK3B VASH1 VGLL1 VTCN1 VWA1 WNT10B WNT7B XYLT1 ZBTB12 ZBTB42 ZC3H12D ZNF467 ZNF469 ZNF488
Column: NIHMS1527246-supplement-1527246_SD_2.xlsx-cluster_5-Cluster_5-Genes
Caption: strong signature of mitochondria-related gene expression specific to the Lo19S state (Supplementary Fig.1c,d and **Supplementary Dataset 2**)

Genes (125): ADAMTS1 ADGRF4 AKR1B1 AKR1B10 AKR1C1 ANXA1 APOBEC3A ARL14 ARRDC4 ATF3 ATP8B3 B3GNT5 BAG3 BEST1 C1S C1orf116 CALCA CASP4 CCK CCL20 CCL26 CD55 CLGN CLIP4 CRYAB CXCL8 CYP4F11 CYP4F3 DAPP1 DDIT3 DNAJA4 DNAJB1 DNAJB4 DUSP1 DYSF EID3 EPGN EREG ETV5 F2RL2 FOSL1 FTL GADD45A GBP3 GCNT3 GDF15 GLIS3 GPR87 HBEGF HECW1 HELB HKDC1 HMOX1 HSPA1A HSPA1B HSPA5 HSPA6 HSPB8 HSPH1 HTRA3 IL10RA IL31RA IL33R IL6R IL7R IQGAP2 KBTBD8 KPNA7 KRT6A LAMC2 LCN2 LRP1B MAFF MAFG MAP1B MLLT11 MMP13 MMP24 MSN MXD1 NAP1L2 NCF4 NECAB2 NIBAN1 NLRP1 PCDH12 PCYT1B PGF PHLDB2 PLEKHH2 PLET1 PLTP PPP1R15A PTHLH PTPRH RAB39B RAET1L RBM11 RORA SAT1 SCEL SDCBP2 SELPLG SERPINB5 SERPINB8 SERPINE2 SH3BGR SLC7A11 SMOX SPX SRPX2 SSX1 STMN4 STOX2 SYT2 TAC1 TIMP4 TLR6 TMEM140 TMPRSS11E TRIB1 UPP1 ZEB1 ZFAND2A ZNF365
Column: NIHMS1527246-supplement-1527246_SD_2.xlsx-cluster_6-Cluster_6-Genes
Caption: strong signature of mitochondria-related gene expression specific to the Lo19S state (Supplementary Fig.1c,d and **Supplementary Dataset 2**)

Paper: PMC8183600 (part 2 of 2)
